Paper: PMC2735612
Gene lists read by software from the paper's tables and supplementary files (Rummagene). Names were converted to human gene symbols, whatever the organism studied; row order is not kept.

Column: v1.xml-Table_1-Function
Genes (12): ANGPT2 GZMA IGF1 ITGA4 ITGB3 MMP1 MMP9 MTSS1 NME4 TERT TIMP3 TNF
